Source: Rummagene, which extracts columns of genes from supplementary tables. Genes are given as human symbols even where the study used another organism, and not in the table's order.

Genes (407): FGD3 SOSTDC1 GDNF DGKB FRMD4A RAPGEF4 TNFAIP8 NTSR1 RAPGEF5 LUZP2 RAB3IL1 PRKN MAGEA11 CUZD1 VWA5A ABHD2 SLC14A2 C1orf141 CDH5 HIRA PARL FAM107B CREB5 SHH TRAPPC6B GABRA4 DUSP29 SRPX SAMD3 NAA50 CDKL5 CTNNA3 LIN37 MYO7A AUTS2 ABCG1 TMED8 KYNU FIP1L1 SETBP1 PDSS2 ADGRD1 PTPRK DAAM1 PLCB4 CD300LB RELN UNC5C RALYL RXRG HBE1 MCPH1 XDH PCSK2 MDFIC2 MIA2 NTRK2 PROSER3 ERICH2 NOL8 CDC45 MACROD2 ECM2 MYRFL CHRM3 RCBTB1 TCF15 TFF3 OR5AS1 SLCO5A1 THEMIS BRSK2 EMP3 GULP1 SAMD8 BLCAP PDE4D SOBP OR5F1 RBFOX1 PTPN22 EMC1 SHISA6 FAM24B RIPOR2 ARSB CPNE9 SPANXA1 CLMN LRRTM3 EYS KCNS3 HSPB6 SLC23A2 MTMR14 PTPRS PLXNA4 ITPR2 CALD1 SLC17A8 SLC35D1 OR5I1 SLCO3A1 U2AF1L4 SYTL3 KSR2 GLRA2 ZNF385D SYNE1 CWC15 MEOX1 FRMPD4 FTMT NPS RPL39L NELL1 RGS7 COL25A1 ARHGAP22 OR8K1 NOS1AP TGM3 OR51E1 MTPAP LGALS2 TMEM245 CSMD1 IFNAR1 MKLN1 ITIH6 CAST MAOA PPARGC1A PLAC1 UBAC2 MIER1 AVEN OSBPL6 ENTPD1 KIF16B GFI1 CAMTA1 PAPPA MYLIP DCC REG1A UFD1 SVIL SPAG16 PRICKLE2 MYPOP EFCAB14 CYP2C9 MCTP2 RBM43 KAT14 C10orf88 CHORDC1 MYZAP EBF3 IGSF8 PPM1J KCNH8 CLDN5 UBL3 TERF1 KCNH1 OXER1 PARD3B NBPF3 UTP25 AK3 OR10D3 NTN1 NPAS3 LRP1B KCNMA1 PIK3R1 CNTNAP5 MYO7B KDM4D HLCS TASL LRMDA SMIM31 MEF2A GAD1 SLC6A12 FARP1 NDUFAF6 WDR93 MPRIP CENPP FAM170A ABCC4 MYH14 SLC36A4 BCAT1 COL6A3 RALB C4orf50 MS4A3 ZNF565 RHOC CCDC148 ITGAV ZNF385B ARHGAP33 PDGFB SUPT5H DCLRE1B ANKEF1 KCTD1 FAM221A GSTZ1 STXBP6 HHAT MAGI3 F13A1 DDX60L UGDH RGS13 PIWIL2 SUSD4 PCDH15 POMT2 EVI5 CRB1 RSBN1 LIPC ZFP30 GRM5 PTPRT PSENEN SRD5A2 COX6B1 PLEKHG2 CACNB2 BMP7 UBR4 PHLDB2 OSBPL10 NPFFR1 LRRC8C DIPK1A DDRGK1 PPFIBP1 SLC13A3 LMCD1 IGSF1 WDSUB1 ZBTB20 CACNB4 CFAP54 GNAO1 IWS1 FTO NAALAD2 ESRRG PLEK SCRIB DLG2 TAPT1 KCNIP4 MTA3 RIMBP2 BMPR1B OR5T3 GCOM1 ERC2 COX7A2L SAMD12 SMG1 HSD17B4 FMNL2 PNCK FAAH2 TP53INP1 PDE4B CACNA1I SAMTOR C22orf39 CAV2 ASTN2 IQSEC3 GJA1 ADARB2 RPS16 PGLYRP4 RUNX1 MGAT3 RIPPLY3 PRKG1 RPS6KA2 ABHD17C OR8J1 TNFAIP6 TLR8 SLIT1 EML1 SYT2 ATXN1 TENM4 COL8A1 DMD LRRK2 LMNTD1 AP4B1 TBC1D1 STK24 NRXN1 NMI OR51D1 ACOXL VPS8 IGF1 SEC23A HAAO CELF2 ATP6V1A DRP2 FSCB EFCAB10 TMOD2 MOV10 CYP2C18 IDS PDZD2 NALF2 KLHL6 PID1 PLCXD2 ARL6IP1 HPCAL1 PRKD1 CARMIL1 IL15RA SP5 LRTM1 COL2A1 SORBS2 TMEM143 KDM4C PAPPA2 DMRT3 PTPRN2 PARK7 SSUH2 ADGRG6 SLC44A5 DNAI4 RTL1 CTNNAL1 MACF1 ABTB3 PPP1R9A DLL3 DAPK1 SIDT1 PRDM5 MAGI2 LVRN ALK NPSR1 NR3C2 PRR20E EGFL6 HBG2 TMEM9 MYO16 MECOM MOCS1 NXN NOS1 HABP2 MCEE EML4 NOX4 ELFN2 ATP2C2 RSPO1 SBSPON CHST9 RAMP1 CPED1 WDR87 EXOC4 CTTNBP2 PARP8 CCDC91 FRMD3 TENM2 PRKCB DMRT1 IARS1 UTRN PMM2 PTPRD GUCY2F DPYD SLC35B3 OTOA KCNG3 POU6F2 SIPA1L3 CDH13 GFRA1
Column: 41380_2018_263_MOESM17_ESM.xlsx-last-Table_S6_Summary_of_727_Genes_identified_as_components_of_the_42_SNP_sets_significantly_associated_with_Character_Sets_and_Profiles
Caption: additional subnetworks. Each SNP set maps to one or more genes (see Supplementary Table **S6**)  Table S6

Genes (412): NPFFR1 DIPK1A ABTB3 SLIT1 ANKEF1 OR8J1 TENM4 SBSPON LRP1B FAM107B LRRTM3 DDX60L SETBP1 FAAH2 HSPB6 NAALAD2 CWC15 DCC SYT2 SIPA1L3 COL2A1 CCDC91 PIWIL2 MIA2 CAV2 PRKG1 SAMD12 STXBP6 FTO RAPGEF5 GCOM1 DDRGK1 TRAPPC6B PLEK CARMIL1 PTPRK MPRIP TLR8 MYO7B COL8A1 GUCY2F IGSF1 CENPP LRTM1 IQSEC3 PLAC1 GAD1 ZNF385D PARD3B SLCO5A1 CHST9 BMPR1B WDSUB1 ADGRD1 HBE1 ENTPD1 HBG2 RFLNA KCNH1 TERF1 DAAM1 NDUFAF6 CDC45 MOCS1 CTNNA3 NOL8 TNFAIP6 RGS7 POMT2 CFAP54 HSD17B4 GSTZ1 HABP2 PTPRD PHLDB2 C4orf50 EYS LIN37 MCTP2 SLC44A5 C10orf88 SLC17A8 MCEE BCAT1 FRMD4A PPM1J CNTNAP5 RIPPLY3 CLMN NRXN1 NOS1 NBPF3 UTRN MAGI3 RALB RIMBP2 AP4B1 PRKN CYP2C18 OR51D1 NTSR1 MIER1 ARHGAP22 CDH5 NMI RAPGEF4 MYLIP OR8K3 NALF2 DLL3 ADARB2 ITPR2 PARL CHRM3 TMOD2 STK24 PMM2 GDNF IDS PARP8 U2AF1L4 DCLRE1B PCSK2 PLCB4 MAGI2 OXER1 SLC23A2 SAMTOR LRRK2 OR5I1 ARSB NXN MYRFL KCNG3 PTPRT PTPRS NTN1 PNCK EFCAB10 SRD5A2 SMIM31 MTA3 ZNF385B PID1 MAOA GABRA4 GJA1 SHISA6 RBM43 FIP1L1 PTPRN2 KCNMA1 ITIH6 FTMT TMEM245 UTP25 PARK7 LRRC8C AUTS2 EML1 THEMIS GFRA1 GLRA2 KYNU RELN FMNL2 RSPO1 KIF16B UBL3 KDM4C FGD3 PSENEN MECOM C1orf141 MOV10 ATP2C2 SYTL3 TFF3 SUSD4 PAPPA2 NTRK2 CD300LB SAMD8 FAM221A SYNE1 KCNS3 COX7A2L TBC1D1 RPS6KA2 GRM5 CAMTA1 ACOXL SLC6A12 RSBN1 TMED8 RPL39L AK3 MACF1 OR5AL1 ZBTB20 HHAT OR5AS1 SP5 NAA50 CACNA1I ABHD2 DNAI4 MYPOP LVRN PDZD2 TP53INP1 RAMP1 RALYL F13A1 NOX4 HAAO TGM3 PCDH15 ZNF565 PDSS2 LMNTD1 ALK MGAT3 DPYD DUSP29 PLCXD2 NPAS3 UBXN6 AVEN CSMD1 RHOC LGALS2 EMC1 RUNX1 PPP1R9A KDM4D SSUH2 TMEM143 GULP1 HPCAL1 ERC2 FAM170A TAPT1 SLCO3A1 OR10D3 SLC36A4 SAMD3 IL15RA PRKD1 NR3C2 LRMDA PDE4B EFCAB14 ESRRG SOBP VPS8 COX6B1 OSBPL10 KCNIP4 REG1A DRP2 OR5F1 ECM2 PROSER3 ASTN2 MAGEA11 PIK3R1 SPANXA1 WDR93 CCDC39 VWA5A UNC5C ELFN2 CTTNBP2 BRSK2 KLHL6 MEF2A IGSF8 ATXN1 TCF15 TASL BMP7 NOS1AP OR51E1 PPFIBP1 ABCC4 SLC35D1 SORBS2 SRPX MYH14 FSCB SCRIB KSR2 MYZAP IGF1 MYO7A TNFAIP8 IARS1 CELF2 PLXNA4 ARHGAP33 SLC14A2 NPSR1 FARP1 PRICKLE2 SUPT5H RCBTB1 SHH ARL6IP1 PDGFB HLCS SIDT1 UFD1 EBF3 ADGRG6 HIRA OR8U3 SEC23A RTL1 MEOX1 ZFP30 MTMR14 CALD1 COL25A1 PRR20E CAST ERICH2 PTPN22 CUZD1 MACROD2 SOSTDC1 ITGAV GFI1 CREB5 CDKL5 POU6F2 OR8K1 PLEKHG2 PRKCB GNAO1 FAM24B C22orf39 SPAG16 ABHD17C SMG1 KCTD1 WDR87 CHORDC1 PGLYRP4 MS4A3 PDE4D UBR4 DMRT3 DMD EXOC4 RPS16 ABCG1 EMP3 NPS MYO16 SLC35B3 DLG2 LMCD1 EML4 KCNH8 TMEM9 CPED1 IFNAR1 CDH13 DMRT1 COL6A3 OR5T3 OTOA MTPAP RBFOX1 RXRG CYP2C9 CTNNAL1 SLC13A3 MCPH1 UGDH EGFL6 OSBPL6 FRMD3 NELL1 LIPC CLDN5 RIPOR2 CACNB2 CRB1 RAB3IL1 UBAC2 CACNB4 FRMPD4 PAPPA PRDM5 DLGAP2 SVIL PPARGC1A LUZP2 DAPK1 ATP6V1A EVI5 TENM2 IWS1 DGKB XDH CCDC148 MKLN1 CPNE9 RGS13 BLCAP
Column: 41380_2018_263_MOESM17_ESM.xlsx-last-Unnamed_1
Caption: additional subnetworks. Each SNP set maps to one or more genes (see Supplementary Table **S6**)  Table S6

Genes (205): OR8K3 SMIM31 LIPC CPED1 AVEN PRDM5 BRSK2 EGFL6 HHAT RBFOX1 LRRTM3 POMT2 STK24 OSBPL10 MACF1 CCDC91 WDR93 RSBN1 ARL6IP1 SORBS2 PMM2 LGALS2 MCPH1 FAM170A RAB3IL1 GULP1 UFD1 ARHGAP22 RGS7 GFI1 GNAO1 RELN SYNE1 MS4A3 NPS FARP1 CHRM3 HPCAL1 SLCO3A1 PLXNA4 PDE4D SSUH2 MAOA RALYL DMRT3 MTPAP KCNG3 MPRIP DPYD PRKN TFF3 GABRA4 SYTL3 BMP7 RFLNA WDSUB1 TMOD2 SVIL EBF3 KCNMA1 PLCB4 ITGAV TP53INP1 FAM107B RAMP1 CUZD1 KCNS3 TMEM245 UBR4 FAM24B DMD TBC1D1 VPS8 ITPR2 ZBTB20 SIPA1L3 ABCG1 ANKEF1 MKLN1 C10orf88 BCAT1 SLCO5A1 GDNF PRICKLE2 ABCC4 PIK3R1 RSPO1 COX7A2L SUPT5H IGSF8 TENM2 PNCK RHOC KDM4C PTPRD MTA3 OR10D3 FRMPD4 DAAM1 DLG2 MYLIP SOSTDC1 PTPRN2 CDH13 NALF2 MYH14 DLGAP2 NELL1 CELF2 MACROD2 FMNL2 EML4 TASL SLC23A2 CLDN5 ESRRG AK3 RGS13 HABP2 CTNNA3 ARSB NPFFR1 C4orf50 UBL3 SRPX UNC5C LRP1B CD300LB HAAO SHISA6 COL2A1 EMP3 PPP1R9A IGSF1 RIPOR2 PCSK2 MOV10 WDR87 FIP1L1 DDX60L FSCB ZNF385D FRMD4A HLCS THEMIS PLEKHG2 CREB5 MYZAP DRP2 VWA5A PPFIBP1 ITIH6 CTNNAL1 MAGI2 MYO7A MYPOP LRTM1 RXRG DLL3 PTPN22 PPM1J UGDH DCLRE1B CCDC148 ADGRD1 DIPK1A ABHD2 GJA1 GCOM1 CHST9 PARL SLIT1 UTRN OR5T3 CLMN PDE4B ABHD17C NXN CDC45 TMEM143 MAGI3 HIRA OXER1 KCNH8 RPS16 SHH C22orf39 NDUFAF6 SYT2 CRB1 LUZP2 PRKG1 NTSR1 OTOA SLC17A8 REG1A EMC1 FGD3 EXOC4 EVI5 NOS1 AP4B1 CALD1 HSD17B4 OSBPL6
Column: 41380_2018_263_MOESM17_ESM.xlsx-last-Unnamed_51
Caption: additional subnetworks. Each SNP set maps to one or more genes (see Supplementary Table **S6**)  Table S6

Genes (143): PRKD1 MS4A3 SP5 DCC NPS LRRTM3 MACROD2 STK24 CNTNAP5 PGLYRP4 CCDC39 TERF1 DGKB PLCXD2 NTRK2 MYZAP NAALAD2 KCNH8 NPAS3 UNC5C SETBP1 FRMD3 BLCAP EML4 REG1A RBFOX1 TENM2 DMRT3 C4orf50 IGF1 NOS1 DMRT1 FTO RALYL SIPA1L3 EFCAB14 MTA3 PARK7 PTPRT MYRFL GJA1 IWS1 CSMD1 IGSF1 OXER1 GDNF RTL1 LUZP2 MTMR14 SOBP CENPP COX7A2L BMP7 GCOM1 SAMD3 BMPR1B FRMPD4 PTPRK EML1 LMNTD1 PLXNA4 SLC14A2 NOL8 CDH13 PAPPA CTNNA3 HSD17B4 MCTP2 CREB5 ABTB3 RALB GAD1 ACOXL PHLDB2 CWC15 GLRA2 ECM2 THEMIS TLR8 ARSB PAPPA2 PARP8 KYNU MYO16 PRR20E LRTM1 CAMTA1 MEOX1 LMCD1 RUNX1 SAMTOR NR3C2 STXBP6 DAAM1 SOSTDC1 DDX60L SLCO3A1 MEF2A ERC2 IARS1 TGM3 CFAP54 DDRGK1 SHISA6 CHORDC1 CPNE9 ATXN1 SLCO5A1 SAMD12 FAM170A SMIM31 RCBTB1 OR5I1 PLEK NRXN1 CCDC91 RPL39L KCNG3 TRAPPC6B EFCAB10 ERICH2 FTMT KDM4D COL25A1 TNFAIP6 RIPPLY3 LVRN COL8A1 MAGI2 PCDH15 TAPT1 SYNE1 POMT2 CDKL5 SMG1 MYO7B PRKG1 MAGEA11 UTP25 IDS FARP1 COL6A3 SEC23A
Column: 41380_2018_263_MOESM17_ESM.xlsx-last-Unnamed_52
Caption: additional subnetworks. Each SNP set maps to one or more genes (see Supplementary Table **S6**)  Table S6

Genes (87): CDH13 SRPX OR8U3 OR51E1 LRRC8C TNFAIP8 PTPRD SMG1 PTPRK LRMDA ABCC4 CYP2C18 NTN1 DPYD ARSB NPAS3 RGS13 GFI1 NPSR1 NAALAD2 OR5T3 MIA2 GCOM1 MYZAP SP5 SLC36A4 PARP8 IFNAR1 DNAI4 RPL39L CACNA1I GAD1 MCEE ERC2 EBF3 NOX4 COX6B1 CCDC91 DAAM1 C1orf141 CYP2C9 EVI5 OR51D1 EYS NTRK2 OR8K3 PAPPA2 SLC35D1 LVRN MTA3 CHORDC1 UNC5C SOSTDC1 SAMD8 ESRRG MS4A3 OR5AS1 SETBP1 SCRIB OR8K1 OR5AL1 OXER1 OR5F1 ATXN1 HSD17B4 SHISA6 RALYL FTO MYO16 SMIM31 UBAC2 PPARGC1A POU6F2 OR8J1 SLC13A3 TRAPPC6B DUSP29 DIPK1A SIPA1L3 KIF16B LRRK2 EML4 SEC23A MIER1 HAAO TCF15 CFAP54
Column: 41380_2018_263_MOESM17_ESM.xlsx-last-Unnamed_53
Caption: additional subnetworks. Each SNP set maps to one or more genes (see Supplementary Table **S6**)  Table S6

Genes (169): FAM170A ZNF565 LRRTM3 RALYL IGSF1 LIN37 KCTD1 TNFAIP6 CNTNAP5 SLC35B3 DIPK1A HBE1 CACNB2 PLEK OR10D3 COX7A2L PSENEN CCDC91 LMCD1 HIRA FSCB CALD1 OXER1 PLCXD2 PHLDB2 ESRRG CDH13 STK24 SMIM31 RAPGEF4 NAALAD2 CAV2 KCNIP4 PLAC1 ZFP30 DAAM1 COL6A3 KDM4C RFLNA GFI1 PTPRD ARHGAP33 DAPK1 TMOD2 ADGRG6 SPAG16 LRTM1 CHORDC1 NBPF3 GFRA1 IQSEC3 NOX4 VWA5A FARP1 GAD1 PTPRS KSR2 DMRT3 KCNH1 CDH5 MYRFL TERF1 CSMD1 SIPA1L3 SLC6A12 PDGFB ALK RIMBP2 MEOX1 PROSER3 BMP7 TMEM9 WDR87 CCDC148 MGAT3 SBSPON SUPT5H HBG2 BLCAP CTNNA3 UBXN6 SETBP1 COX6B1 SOSTDC1 OR5T3 SMG1 SIDT1 KLHL6 PID1 LMNTD1 DDX60L ELFN2 MYH14 XDH PRKCB EML1 TMED8 RBM43 PDSS2 GSTZ1 TNFAIP8 ERICH2 WDSUB1 ABTB3 MTA3 ADARB2 UFD1 PLXNA4 RAPGEF5 EVI5 UBL3 C22orf39 SP5 ASTN2 SLC44A5 SHISA6 LUZP2 NR3C2 FAAH2 ZNF385B U2AF1L4 NAA50 FRMD3 CAST EML4 PARD3B PDZD2 CARMIL1 GRM5 REG1A ATP2C2 UNC5C HAAO HSD17B4 CACNB4 IL15RA SUSD4 KCNG3 RPS6KA2 CFAP54 MECOM POU6F2 ATP6V1A OR8K3 NMI RTL1 OR51E1 TFF3 DPYD F13A1 HPCAL1 NOS1AP SPANXA1 ENTPD1 POMT2 SRD5A2 HSPB6 GUCY2F DLG2 TENM4 CTTNBP2 KCNMA1 BMPR1B AUTS2 RCBTB1 PIWIL2 MOCS1 THEMIS FAM221A
Column: 41380_2018_263_MOESM17_ESM.xlsx-last-Unnamed_54
Caption: additional subnetworks. Each SNP set maps to one or more genes (see Supplementary Table **S6**)  Table S6

Genes (48): SLC35B3 CAMTA1 KCNG3 PLCB4 HIRA RGS13 CHRM3 CLDN5 OR10D3 NR3C2 PIK3R1 BMP7 ACOXL COX6B1 PRKCB HSD17B4 ARSB GFI1 ITPR2 CDH13 CYP2C18 EVI5 CFAP54 ABCC4 ATXN1 DPYD EML1 POMT2 GAD1 PIWIL2 GABRA4 OR5AS1 ATP6V1A CREB5 DAAM1 PARP8 COL6A3 HAAO NOS1 CTNNA3 ALK CCDC39 PDGFB SETBP1 KCNH8 GDNF CDC45 NTN1
Column: 41380_2018_263_MOESM15_ESM.xlsx-Sheet2-Unnamed_5
Caption: food and other goals in response to external environmental signals (see also Supplementary Tables **S4**)  Table S4

Genes (32): BMP7 DDRGK1 MAGI2 LRRK2 CHRM3 GLRA2 HIRA COL2A1 PLCB4 OR5F1 NOX4 COL8A1 CPNE9 DIPK1A KCNS3 DLL3 CYP2C9 CCDC39 NTRK2 CDKL5 TNFAIP6 DAAM1 CDH5 NPFFR1 KCNG3 CREB5 DMD GNAO1 SLC44A5 EXOC4 BCAT1 PIK3R1
Column: 41380_2018_263_MOESM15_ESM.xlsx-Sheet2-Unnamed_6
Caption: food and other goals in response to external environmental signals (see also Supplementary Tables **S4**)  Table S4

Genes (26): OR5T3 DAAM1 NPS ITPR2 RHOC GJA1 SCRIB BRSK2 IGSF1 COL2A1 PLCB4 ITGAV MS4A3 DMD HIRA CACNB2 PTPRT FTMT IDS HHAT ECM2 COL25A1 GNAO1 EXOC4 CTNNA3 MAGI2
Column: 41380_2018_263_MOESM15_ESM.xlsx-Sheet2-Unnamed_7
Caption: food and other goals in response to external environmental signals (see also Supplementary Tables **S4**)  Table S4

Genes (20): GFRA1 MEF2A CHRM3 NTSR1 IGSF1 CACNB4 OXER1 ECM2 IARS1 GNAO1 DCC CREB5 NRXN1 PDE4D ITGAV OR8J1 ITPR2 NDUFAF6 GDNF PLCB4
Column: 41380_2018_263_MOESM15_ESM.xlsx-Sheet2-Unnamed_8
Caption: food and other goals in response to external environmental signals (see also Supplementary Tables **S4**)  Table S4

Genes (17): PLCB4 GRM5 GNAO1 OR8K1 ITGAV TBC1D1 KCTD1 PRKN SHISA6 IGF1 PSENEN MAGI2 PIK3R1 ITPR2 SLC14A2 NAALAD2 GJA1
Column: 41380_2018_263_MOESM15_ESM.xlsx-Sheet2-Unnamed_9
Caption: food and other goals in response to external environmental signals (see also Supplementary Tables **S4**)  Table S4

Genes (18): ITGAV KCNMA1 IGF1 CREB1 MAOA NRXN1 SLC17A8 GLRA2 MEF2A TMOD2 GUCY2F KYNU PLCB4 OR5I1 MOV10 PDGFB ITPR2 PPP1R9A
Column: 41380_2018_263_MOESM15_ESM.xlsx-Sheet2-Unnamed_10
Caption: food and other goals in response to external environmental signals (see also Supplementary Tables **S4**)  Table S4

Genes (14): RGS7 PAPPA ITPR2 IGF1 PRKD1 PGLYRP4 MOV10 MTA3 MACROD2 KCNS3 KDM4C RAPGEF4 NOS1 PCSK2
Column: 41380_2018_263_MOESM15_ESM.xlsx-Sheet2-Unnamed_11
Caption: food and other goals in response to external environmental signals (see also Supplementary Tables **S4**)  Table S4

Genes (11): PIK3R1 SETBP1 RBFOX1 SAMD3 PCDH15 NTSR1 MYH14 PDE4D PAPPA RUNX1 MEF2A
Column: 41380_2018_263_MOESM15_ESM.xlsx-Sheet2-Unnamed_12
Caption: food and other goals in response to external environmental signals (see also Supplementary Tables **S4**)  Table S4

Genes (8): OR10D3 PRKD1 PIK3R1 NOS1 PPP1R9A PLCB4 COX7A2L PCDH15
Column: 41380_2018_263_MOESM15_ESM.xlsx-Sheet2-Unnamed_13
Caption: food and other goals in response to external environmental signals (see also Supplementary Tables **S4**)  Table S4

Genes (6): PHLDB2 REG1A PLCB4 PRKG1 RHOC NTRK2
Column: 41380_2018_263_MOESM15_ESM.xlsx-Sheet2-Unnamed_14
Caption: food and other goals in response to external environmental signals (see also Supplementary Tables **S4**)  Table S4

Genes (6): RGS7 TENM2 PTPRK PDGFB PCDH15 RXRG
Column: 41380_2018_263_MOESM15_ESM.xlsx-Sheet2-Unnamed_15
Caption: food and other goals in response to external environmental signals (see also Supplementary Tables **S4**)  Table S4

Genes (52): RUNX1 IDS ECM2 KYNU MAGEA11 UTP25 DMRT1 MYO7B DDRGK1 RALB CWC15 PCDH15 NOL8 SLC14A2 PRKD1 IGF1 IWS1 DGKB SAMD12 STXBP6 TGM3 CDKL5 EFCAB14 FTMT COL8A1 PAPPA EFCAB10 DCC NRXN1 IARS1 CENPP MCTP2 PTPRT PARK7 KDM4D OR5I1 RIPPLY3 MTMR14 MEF2A SAMTOR ACOXL COL25A1 CAMTA1 TLR8 CPNE9 TAPT1 SOBP SAMD3 PRR20E PGLYRP4 GLRA2 CCDC39
Column: 41380_2018_263_MOESM22_ESM.xlsx-Table_S10-Unnamed_1; 41380_2018_263_MOESM23_ESM.xlsx-Table_12-Unnamed_23; 41380_2018_263_MOESM21_ESM.xlsx-Table_11-Unnamed_1
Caption: Table S10

Genes (121): C10orf88 CUZD1 PIK3R1 FMNL2 RSBN1 CD300LB MAOA ZBTB20 COL2A1 MYO7A ZNF385D SSUH2 CELF2 FGD3 PLEKHG2 SLC23A2 PDE4D SVIL MCPH1 SLC17A8 ABCG1 EMP3 ARL6IP1 NTSR1 RSPO1 CHRM3 UGDH CRB1 OTOA OSBPL6 RIPOR2 EXOC4 WDR93 MPRIP DLL3 LGALS2 PCSK2 ANKEF1 GULP1 TBC1D1 IGSF8 RXRG SLIT1 MYLIP RHOC BRSK2 CLDN5 AK3 TASL PPM1J HABP2 MOV10 PRKN KCNS3 HLCS MYPOP SYTL3 PTPN22 DCLRE1B BCAT1 CLMN VPS8 NELL1 LRP1B PMM2 PRDM5 EMC1 OSBPL10 RELN FAM107B FIP1L1 PDE4B RGS7 PPFIBP1 TMEM143 PRICKLE2 CTNNAL1 RAB3IL1 ITIH6 FAM24B GABRA4 NPFFR1 NXN MAGI3 ABHD17C ADGRD1 GNAO1 RPS16 DMD SORBS2 RAMP1 PPP1R9A TP53INP1 MKLN1 SYT2 PARL AP4B1 PTPRN2 NDUFAF6 ABHD2 ITGAV UBR4 FRMD4A LIPC PNCK MTPAP SHH NALF2 ARHGAP22 ITPR2 PLCB4 CDC45 AVEN CPED1 UTRN DRP2 TMEM245 HHAT CHST9 EGFL6 MACF1
Column: 41380_2018_263_MOESM22_ESM.xlsx-Table_S10-Unnamed_22; 41380_2018_263_MOESM21_ESM.xlsx-Table_11-Unnamed_22
Caption: Table S10

Genes (122): MKLN1 CUZD1 ARL6IP1 GABRA4 TMEM245 AK3 HHAT SLC23A2 FGD3 DMD NXN PDE4B TP53INP1 PMM2 FIP1L1 CPED1 COL2A1 MYLIP VPS8 PDE4D MTPAP RHOC PPM1J CD300LB GNAO1 IGSF8 RGS7 LRP1B PRDM5 CLDN5 OSBPL6 FAM24B UBR4 SLC17A8 CRB1 AP4B1 PRICKLE2 ABHD2 HLCS BCAT1 HABP2 NELL1 RELN CELF2 SVIL ABHD17C EGFL6 ITPR2 FMNL2 SLIT1 SSUH2 PLCB4 AVEN ZNF385D ABCG1 LGALS2 DLGAP2 CDC45 SYTL3 UTRN OTOA ZBTB20 CTNNAL1 PPFIBP1 SORBS2 RPS16 WDR93 UGDH PARL PIK3R1 RAMP1 NDUFAF6 ITIH6 FRMD4A DRP2 RSBN1 GULP1 RXRG MYPOP BRSK2 PTPN22 LIPC PPP1R9A ADGRD1 MPRIP KCNS3 NTSR1 RIPOR2 TBC1D1 TMEM143 CLMN PCSK2 EMP3 MAOA NPFFR1 NALF2 MOV10 RSPO1 FAM107B ITGAV ARHGAP22 OSBPL10 MACF1 PNCK PRKN TASL MYO7A SYT2 PTPRN2 C10orf88 RAB3IL1 ANKEF1 SHH EXOC4 PLEKHG2 DCLRE1B EMC1 CHST9 MCPH1 DLL3 CHRM3 MAGI3
Column: 41380_2018_263_MOESM22_ESM.xlsx-Table_S10-Unnamed_23; 41380_2018_263_MOESM21_ESM.xlsx-Table_11-Unnamed_23
Caption: Table S10

Genes (50): KYNU UTP25 PAPPA2 PLXNA4 NOS1 NTRK2 RIPPLY3 SIPA1L3 GCOM1 NOL8 CENPP ARSB SAMD3 EFCAB10 MACROD2 GDNF IGF1 GJA1 FTMT LRRTM3 MEOX1 POMT2 C4orf50 COL6A3 PTPRK FRMD3 LVRN DMRT1 PCDH15 SYNE1 PLCXD2 DDRGK1 FTO TRAPPC6B ABTB3 PARK7 MYZAP TGM3 ERC2 PHLDB2 ECM2 CTNNA3 IARS1 MYO7B DAAM1 PAPPA IGSF1 COL8A1 PRKG1 SEC23A
Column: 41380_2018_263_MOESM24_ESM.xlsx-creative_into_ill_being-Table_S15_Switching_genes_from_different_states_well_ill_and_intermediate_Genes_are_grouped_by_their_corresponding_SNP_sets_in_Bold
Caption: genes, 18% RNA genes, 15% pseudogenes, 3% transcription factors, and 4% others (Supplementary Table **S13**)  Table S13

Paper: PMC7515844 (part 1 of 2)
